Source: Rummagene, which extracts columns of genes from supplementary tables. Genes are given as human symbols even where the study used another organism, and not in the table's order.

Genes (9): HGF, IL1B, KISS1, MCAM, MMP10, MMP3, MMP9, MTSS1, PLAUR
Column: v1.xml-Table_II-BMP-2_Positive_Expression_UMSCC-74A

Paper: PMC3205421
